Paper: PMC7315890
Source: Rummagene, which extracts columns of genes from supplementary tables. Genes are given as human symbols even where the study used another organism, and not in the table's order.

Column: NEJMoa2020283_appendix_6.xlsx-Table_S7-Unnamed_1
Caption: Click here for additional data file
Genes (7): FYCO1, CXCR6, ABO, OBP2B, CCR1, LZTFL1, SLC6A20
